Paper: PMC9357028 (part 2 of 2)
Gene lists read by software from the paper's tables and supplementary files (Rummagene). Names were converted to human gene symbols, whatever the organism studied; row order is not kept.

Column: 41467_2022_32383_MOESM4_ESM.xlsx-BG_related_genes-gene_symbol
Caption: extracted genes with enhanced expression in the BG region (see “Methods” and Supplementary Data **1**)  Supplementary Data 1
Genes (975): CHST3, TBC1D26, HES4, ECM2, TH, KCNJ2, RGS2, CYB5R2, ABLIM2, KCNH8, CGNL1, ARPP19, PLA2G5, ATXN3, DLC1, EGR3, PHGDH, GNRH1, SMPD3, BMPR1B, NEFM, ADISSP, MAP3K14, RBMS1, ZCCHC24, ITGB7, EPHB6, YJEFN3, HPCA, ONECUT2, TESC, SOX9, PCP4L1, DDC, CYP46A1, SCARB1, PPP1R7, LZTS1, AZGP1, TRPC3, RPS20, STRN, LIX1, CACNA1H, ALDH1L1, APOC1, CCN1, GUCY1A2, YPEL1, WDR86, UBL3, GFRA1, LMO3, ALDH6A1, COL9A3, ATP2B1, COLEC12, MSI2, RGS7BP, STON2, PABPC1L, PRIMA1, EDN1, MTMR10, ADA, GPR6, NRN1L, ANKRD33B, EFEMP1, FGFR2, PDE9A, ANGPT2, EYA2, EGR4, PCNT, SNN, CTXN1, CYBA, PASK, RSAD2, NDRG1, MOCS1, INSYN2A, TTPA, CACNG1, NPPB, TRIM59, INHBA, BCL2L10, OBSCN, MT1G, HHIP, ALPK1, SGK2, H2AC6, PDZD2, ZNF516, CAP1, EFNA1, CHODL, LIF, MYLK, TMEM125, AMIGO2, SEC14L1, FERMT1, AQP6, XIRP1, PIP5KL1, HSPA2, ECEL1, LRRC36, NQO1, CMPK2, STOM, RIN1, MPST, FRMD4B, ALG1, PLCB2, WIPF3, PRR18, P2RY1, ACAA2, SELENBP1, IGF2BP3, FABP6, MLXIPL, TANK, HDGF, PENK, RPS6KA5, CDC40, ELAPOR1, RPF1, CD58, ITGAV, ATP8A1, SOX1, BSPRY, ISL1, NENF, CCDC8, CTSO, CD163, KCNA4, VAT1L, IGFBP7, ZFHX4, SUCLG2, SLCO1C1, FKBP1A, KIRREL2, H2BC12, FA2H, FAM43B, ZMYND10, WIF1, POU3F3, IMPA2, VGLL3, KRTAP10-10, ZSWIM6, GSTM1, RHOBTB3, HTRA1, WFDC2, LRRC56, ISLR2, SPEF2, TPT1, NPL, MOGAT2, MACROD2, HPR, TYMS, CST3, TTYH1, GPC5, ADRA2C, FTL, KCNAB1, CPNE5, SESN3, DOCK4, SREBF1, BCL11B, SEC14L5, SLC25A37, PITPNC1, ADM, CTTNBP2, FBLN5, LHX8, S100A10, HELB, LRPAP1, TMTC1, BDH2, CFAP251, C1orf54, RTTN, AKAP5, ARAP2, TCL1B, KCNG3, GAD1, ABHD1, TMPRSS5, TNFSF13, CDH19, NIPAL1, LILRB4, ZFP36, DENND1C, PTGDS, RHOQ, KIF6, CST5, RASD2, TDRD9, LRRC7, STING1, MR1, RGS8, GOLT1A, ADRB1, CRYBG3, CFAP68, ACTR3B, HRH2, GSTM2, IVNS1ABP, INPP5A, PDGFRL, EVI2A, MLF1, TTR, PARD3B, MFAP4, PHACTR1, COCH, BNIP2, GPR155, PCDH20, ADAMTS19, CYBRD1, FAS, NEXN, GJB6, CLCA4, PLCG2, DOCK1, UTRN, ACBD7, RDH10, HYDIN, PPP2R5A, MYO10, CNTFR, KCNK2, BTBD16, RSPO4, ADAMTS14, FGFR3, LRIG3, RGS20, PMEPA1, TPBG, PNLDC1, AQP5, CASP7, MGST1, RHBDL2, ESM1, CHRM1, TTC12, TMEM91, CDH1, LMO7, ALDH3A2, CDH4, TMEM158, PRR7, SLC30A4, IFITM3, GPAM, PDE10A, CD52, GPAT2, ACR, RLBP1, RNASE1, MAL, C19orf18, ANKRD18A, SPSB1, SULT1C4, OLIG2, EPHB1, YAP1, DRC11, RBP7, LINGO3, TTN, NKX6-2, MMP28, DEGS2, TPD52L1, LAMB2, PON3, OSBPL8, EFR3B, AMDHD1, KCNF1, RGS14, LOXL1, SPON1, BEST1, FOXP2, CHRNA3, NT5E, ACTN1, TCF7L1, MPPED2, TP53BP2, ITGAE, GRAMD1C, CMTM5, ZNF710, LHX6, ZC3H12C, FGF1, MOG, RAD54L, GNAO1, ZNF831, TMEM120B, SMAD3, OTOF, FZD2, SGK3, TMEM196, ACE, CD34, UGT8, SLC25A18, DEPDC7, BMP7, LHFPL3, DPYSL5, CNFN, DCC, KCNJ14, DRD2, CNDP1, ITGB2, KIRREL3, RYR1, GNAL, MYH7, LAMA1, GPR137B, GJA1, NUDT1, IL17RD, AIF1L, ACVR1C, CERCAM, DENND1B, SH3TC2, TOMM34, MAN1A1, SFTPC, GKN1, SPARC, RAMP1, ALB, INF2, EFHD1, EDNRB, RSPH1, MT1M, MT2A, CA12, MSANTD1, ZFYVE16, SYT2, ZNF732, SH2D5, RASL11A, CD79A, NNAT, NTSR2, EGFR, TEX9, TRIM49, PRB1, PCDH8, MAD1L1, PPP1R16B, ENPP6, RARB, CBR1, EFCAB11, SRGAP1, CD9, TBC1D28, ALDH7A1, NWD1, TLE4, EEF1A1, WIPF1, WWTR1, TBC1D10C, HSD17B6, ANGPTL4, LRRC32, PLEKHG3, CYP4V2, SLC14A1, SFN, ABHD12B, PPP1R3B, KLHL2, PRTFDC1, SDCBP, DLGAP3, DDN, IFITM1, CD226, SPOCD1, CARHSP1, MRO, ANKRD45, FOLH1, GPR149, ICMT, PLB1, FKRP, SOX2, DMKN, CFAP107, LRRN1, CNTNAP3, PABPC3, CNR1, MOXD1, POU2AF1, PRKCB, B4GALT4, TNIK, PDE6B, OAF, PON2, LIMD2, DGKB, ANKS1B, CXCR4, PPP3CA, PDLIM5, CHST15, TRIP6, EPB41L4A, SPATA1, KIF13B, ATF3, FBLN1, HEY1, MAPK4, GSTM3, CAMK4, HVCN1, ULK1, DNAH2, SLC1A3, DUS1L, RESP18, LHX2, DNAH9, SOX10, KCTD4, TK1, ZNF503, EML1, CDK6, GRIK4, GPR52, GSG1L, ABCA8, STK31, SCIN, MBP, FOXO1, SORCS2, SGK1, C10orf90, ISG20, MXRA7, HSPA1A, EEIG1, ZC3HAV1L, LDB3, NETO2, COL25A1, GPR62, SOD3, MUC1, TRIM71, IL33, OLIG1, VWDE, SNTB1, CLIC4, GNG5, ITPKA, NEB, VAV1, NPY5R, GABRA4, SMAD7, IDNK, CPM, IRAG1, USP2, PCP4, HERC5, MYOT, GLI3, ENPP2, QKI, PLBD1, ANGEL2, HS3ST5, RYR2, MPPE1, CDIN1, PLAAT3, SETD3, CXCL2, AUTS2, LRP4, FRK, GPR139, PDE2A, DOCK5, MEIS2, GUCA2B, LIFR, CREM, EMP1, LRATD2, PDE7B, FN1, RASGEF1B, ST8SIA3, GPR183, SST, SORBS1, C5, PRKAG2, ZBTB20, DPY19L3, SLC7A10, ALDH4A1, PLCB1, ANO3, CYP7B1, LOXHD1, TMEM44, HTR4, BTN2A2, PANX3, SYNPR, BBOX1, RGS9, DUSP23, DACT2, NPC2, PDE1B, DENND2C, TLR4, MT1B, METRN, NRGN, HPSE2, PSAT1, ADCY6, TMEM144, MMD, KLF2, ENOSF1, S100A1, KLF15, SDC2, CLEC3B, ZNF385B, RBPMS, TNNC2, SPOCK3, KRTAP10-9, PPIL6, ZWILCH, REM2, ZNF467, IGSF11, DHRS4, COL1A2, GAD2, ZNF217, GSN, LYAR, GARIN5A, PPP1R1B, LAYN, SAMD11, H2AJ, EPAS1, DIRAS3, PHLDB3, COL9A2, SPATA13, CDC50B, SOX8, S100Z, FAR2, LRRTM1, NOS1, FNBP1L, CRYM, PWWP2B, SSPN, NECAB1, FAT3, TBC1D16, SLC31A2, RASGRP2, VWF, PGAP6, JAKMIP1, FTCD, ELMOD1, CAMKV, TSNARE1, PMP2, MCTP1, SLC45A3, NPY, TMPRSS6, B9D1, HRH3, CSRP1, RAP1GAP, EPB41L2, SLK, SERPINA3, PRR5L, MYOZ3, CFAP276, METTL8, DTNBP1, PMP22, OR5L2, EGR2, TNS1, TMT1A, TTYH2, AGAP2, RFX4, MITF, ENKUR, FOXP1, ERMN, CCDC78, CHST11, PRDM16, GPR88, KCTD17, RPS19, SPP1, SMOC2, CDKN2A, PALLD, LCTL, SYNPO, RCN1, DGAT2, SLMAP, KCNN3, CREB3L2, FAM171A1, TF, GSTM5, THBS2, PNMT, P2RY14, CDH11, CNP, PIK3C2A, IGFBPL1, NTRK2, SLC6A6, VRK2, RPRML, SNCAIP, KDR, PDE8A, KREMEN1, WNT2B, LRTM2, EPB41, MAG, SORCS1, SIX3, SERPINI2, SLC44A1, DNMT3A, PPP1R3C, PSMB10, RPS27, FMO2, RNF125, C6orf118, DYDC2, SAMD5, PRSS56, PRKCH, NGEF, SLC25A23, PPP2R2A, GTPBP3, HEY2, SLC32A1, CAPN3, CA2, POU3F1, BAG3, PBXIP1, GNG11, AGT, CHRM4, NECAB2, MEGF10, GABPA, FHL5, IGF1, RERG, SLC1A2, SIPA1L1, NOTCH2, ANO2, BTG3, ERC1, NBEAL1, FBXL7, FBXL16, TRAF3IP2, BCR, CHRAC1, FLACC1, ENTPD3, ALCAM, SEMA3B, NPY1R, TJP1, PPP1R14A, HOXD9, MS4A15, SDS, IFI44L, NCAN, DDIT4L, NAV2, JPH1, METTL9, RHOU, IL17RA, TAC1, RBP4, TAMALIN, PELI1, RNF212, PCDH10, LDAF1, TRAM2, PSMD6, PBX3, SPMIP6, BBX, KCNH4, BMP6, SNTA1, RIN2, PNO1, GRM3, HBB, TAC3, WWC1, ADCY5, APOE, FAM78A, LYPD1, EYA1, S100PBP, NKAIN3, NR2E1, PARD3, TNFRSF8, USP54, GREM1, CORT, LRRC1, ZNF496, PRMT8, CCDC85C, WNT6, DDX54, AKR1C3, PDYN, IL10RA, ZNF534, SOX11, CENPK, S1PR1, FMOD, NKAIN4, ACOX2, HEYL, NETO1, ITGB8, F12, RAB40B, SLC4A4, MT1X, GPR37, BAIAP2, SEZ6, DGKI, CABLES1, FOS, RBP1, EPCAM, CHAT, KCNIP2, TTBK1, PDK4, BATF3, TSC22D4, VIM, ID4, BCL11A, LRRIQ1, DRD1, DKK3, REST, PDE1C, ABCA1, KIAA1143, KAT2B, CORO2B, USH1C, TECTA, PLEKHA7, STXBP6, CA14, PDE8B, SV2C, PAPLN, CENPO, PCSK6, KIF19, LPL, EBF1, SHB, OPN4, IFITM2, ASPA, SLC25A41, FXYD1, CRABP2, CNKSR3, CTDSP1, SYT6, SLITRK6, TNF, AGFG2, LPAR1, KLF4, PPP1R1A, FZD7, SLCO1A2, DHRS3, TMEM98, CRABP1, SDC4, PLLP, AQP4, NINJ2, DACH1, GCLC, KALRN, KCNA5, SERTAD4, GABRA2, DGKH, ICAM5, SCN4B, MXRA8, GPR158, GRM4, SLC16A8, CACNA2D3, IL17D, CALB1, ACTN2, TMEM123, ALX3, PREX2, CCDC122, C1orf198, GAL3ST1, ZFP36L1, PTPN5, TAL2, TNFAIP6, CACNA1E, ANKRD13A, MYB, GPRC5B, SLC7A11, SOX21, DAB2IP, ABCG1, QDPR, BCAS1, FKBP5, CYP1B1, CCDC88C, ACSBG1, EPHA7, RANBP3L, PTGIS, CD22, JAM3, TST, CPVL, SAV1, PTPDC1, SCRG1, ERF, KLRC2, CD38, CDH6, RAP1B, OPALIN, SDHC, RYR3, PLK2, CCDC39, SSBP4, GINS3, SLC17A8, ERBB3, CACNG4, MLC1, S100A13, EMX2, THSD4, MERTK, ATP1A2, INSM1, CFAP96, DLGAP2, F3, KCTD1
